Paper: PMC4481089
Source: Rummagene, which extracts columns of genes from supplementary tables. Genes are given as human symbols even where the study used another organism, and not in the table's order.

Column: TSWJ2015-684319.nxml--Ingredients
Caption: analysis. The actual and predicted data sets of the physical tests were tabulated in **Table 3**  Actual and predicted values for hardness and friability of okara tablet formulationF1F2F3F4F5F6F7F8F9F10F11F12F13F14F15F16F17F18F19F20
Genes (11): ATP5PF F7 F11 F3 F5 MAMLD1 F12 F9 F2 F10 F8
